Paper: PMC10118193
Source: Rummagene, which extracts columns of genes from supplementary tables. Genes are given as human symbols even where the study used another organism, and not in the table's order.

Column: pone.0280975.s004.docx-0-Gene_Name
Caption: from C. thermophilum based on its expression, detergent extraction, and stability (S1 Fig and **S1 Table**)  NSTs identified for crystallization through homology search.(DOCX)  Click here for additional data file
Genes (16): SLC35A5, SLC35B1, SLC35C1, SLC35F5, SLC35A3, SLC35D2, SLC35G1, SLC35H1, SLC35A1, SLC35E2B, SLC35F6, SLC35D1, SLC35F2, SLC35E4, SLC35A2, SLC35F1
